Paper: PMC11271587
Gene lists read by software from the paper's tables and supplementary files (Rummagene). Names were converted to human gene symbols, whatever the organism studied; row order is not kept.

Column: 41419_2024_6867_MOESM2_ESM.xlsx-S2-Unnamed_1
Genes (83): EMX2, GIGYF2, SLC4A4, WLS, CTNNA1, VCP, JAM2, PSMA6, DPYSL3, MIB1, PHF10, TRIP12, AKT3, ANKRD1, UBR3, LNPEP, VDAC1, BTBD9, WDR44, ACTA1, SPTBN1, PPIL3, KIF1A, LMOD1, CHD4, ROCK2, BCL6, TARM1, LRRC41, WDR45B, RNF216, MIER1, ANXA6, ERC2, TRIM2, ARHGAP21, UBAP2, PDHB, FNBP1L, DLG4, RNF214, CAPNS1, SMAD7, DHX8, TXNDC5, SYNGR1, RBM39, GTF2A1, TAGLN, EIF4E2, CPNE8, NCEH1, TPM1, FILIP1L, CACNA1G, PBX3, POSTN, NDUFS7, EMSY, LUC7L3, CCDC90B, CNOT12, NUAK1, DDX17, MECP2, BLVRB, STXBP2, BRD1, CSNK1A1, PBRM1, MYLIP, HMGXB4, ARHGEF40, APLP2, TPP2, NIPA2, MYCBP2, FN1, FGD3, GRB14, MED13, SHOC2, CCDC88A

Column: 41419_2024_6867_MOESM2_ESM.xlsx-S3-Unnamed_1
Genes (181): IDH3G, CEP135, PLEKHA7, PSMG3, MYH10, ACTB, CDCA3, IGBP1, RPL18A, SS18, SH3BGRL, PTPRZ1, TRIB2, HMGCS1, TPRKB, EIF3F, RPS5, PBX3, APOL2, POLG, PHAX, SEC61G, HSP90B1, BORCS7, YAF2, LARP7, EZH2, PSMB5, HNRNPR, PDHB, PTMA, TNNI2, KRT15, MTPN, MORF4L2, PRR11, GALE, NFIB, CHURC1, ZFP36, GSK3A, PPP1CB, FBXO32, ITGA3, IER5L, UBE3B, CRIP3, GALNT2, RPLP0, MRPL30, MZT1, DYNC1I2, VDAC1, MYO1D, TCEA1, CMAS, ALDH7A1, UQCRH, DCUN1D5, FUS, NAA16, LTV1, NPM1, LUC7L3, NCOA4, CHKA, S100A14, KRT75, FAF1, APOL1, RTRAF, SFRP1, DNAJC2, ETFA, RPL19, PDCD5, RPL22L1, DPYSL2, ADAMTS1, CENPP, STAU2, SCD, UBL5, TPM1, HNRNPD, GPX1, VPS4A, SRRM2, IMMP1L, PFKFB3, PFAS, AZIN1, SMS, MT1E, FMR1, CDC20, RPS3A, HYOU1, KRT5, ACAT2, ARPC1B, FXYD3, EPHA4, CCNA2, DHX15, EEF1B2, HLF, TMEM40, RPL23A, ITGB1, TRIR, SPRR3, USP3, TEX9, RBM39, NOP56, DDIT4L, EFEMP1, EFTUD2, RBMX, CRLF1, RACK1, SAA1, LRIG1, MANF, PLK2, NRG1, SIAE, ZFAND3, SNRNP25, H2AZ1, PWWP2A, RPL35A, TOP2A, HNRNPA2B1, DTD1, RPS14, KRT79, RPS9, TAX1BP3, SCEL, ITGB1BP1, FOXP2, SLIRP, RPS25, PKM, NDEL1, SLC44A2, NASP, RPL10, CSNK1E, VSNL1, SIN3A, EIF4G2, PABPC4, PRKAA1, IPO13, CYCS, RPL31, SIRT3, PCBP2, SEC11A, KRT6B, CSTPP1, NDUFS7, EPC1, JAG2, EPCAM, CALR, PHC1, SMAD1, STUB1, URI1, JAGN1, RPL32, RPL5, ZNRD2, KIF21A, CAPNS1, MYL6, FIP1L1

Column: 41419_2024_6867_MOESM2_ESM.xlsx-S4-Unnamed_1
Genes (348): B2M, CCDC14, SERPINE1, NR3C2, UBD, CRCT1, PGRMC2, PXDN, BIN3, EME2, PGM2L1, TFG, GPATCH11, RPL31, ITGAV, EPS8L2, COA6, SRPRA, HDAC2, STOML2, SEMA7A, STK24, IFIT2, INHBA, SLC44A2, SPOCK2, RBM23, KRT80, PEA15, JPH2, KCTD20, PAFAH1B1, PSG2, PSMC3, DECR1, PTTG1IP, HAX1, NDRG4, TXNL4A, PLB1, IFRD1, CNPY2, PPP2R1A, CNN2, HTRA2, MGST3, GNL3, TLCD3A, BORCS7, KYAT3, FTH1, GBA2, NEXN, TPM1, CALD1, CXCL16, LAMC2, SYT17, CLTA, PGCKA1, UBE2A, KIFAP3, MAP2, MARCHF7, LTB, PLAUR, MARCHF2, IGFL1, PSMB8, NFE2L2, ANKRD1, WASHC3, CHN1, APOOL, PRKCD, RBPJ, CYREN, SERPINB7, ATP6V1C1, SAA2, TUG1, RAD1, KIFBP, POLR1H, CDA, AAMDC, PRR5L, CDV3, BSCL2, XRCC6, ADRA1B, SMIM19, MYH14, NIPBL, DHRS7, AFAP1L2, OR2I1, IL20RB, RTN4, ACIN1, PLIN3, H3-3A, PTP4A1, ALDH18A1, ECHDC2, CCL28, PTGS2, AGPAT1, CYP1A1, FOLR3, SLC7A6OS, LAYN, TGFB2, IGF2, NAA38, CALHM5, CCDC107, POLR1D, PLEKHA5, DSE, ITCH, TSPAN2, HCCS, PROS1, ALG3, RPL10, RPUSD1, HLA-B, STX10, LRRFIP2, CD164, STAG2, WAC, PHC2, CST6, FILIP1L, LARP1, TMC6, TNFAIP3, AKAP12, GLIPR2, RMP64, DNAJC13, TUBA1A, SHC2, TOX4, SAA4, PSMA6, TXNIP, NDRG2, GARS1, MME, GGPS1, ACTA1, IL32, SCD5, EIF3E, FBXL18, CCDC12, PTPN3, PIGN, B3GAT3, NTN4, CCDC146, U2AF1, ARHGAP12, PAIP2, TSPAN1, SLC25A17, CCDC9B, FSTL1, RAB5B, COX5A, PGBD5, PIGL, H3Y1, TAOK3, YES1, CTF1, OCLN, DPYSL3, DYNLL1, NABP1, DBNDD2, SP100, CSDE1, RND3, PLAU, STK38L, PTOV1, FAM120AOS, DYNC1LI2, CGN, ARMCX3, SKIL, PSMD9, EDIL3, PDGFB, RAE1, PSG6, DAZAP2, IDO1, WFDC12, SLC25A3, TRAF3IP3, EDN1, CACNG4, MTIF3, NNMT, DIAPH1, SH3GLB1, PDPK1, KLK5, SLC3A2, ACTB, B4GALT4, HADHA, ODF2L, FSTL3, GJA5, RSRC1, KRIT1, SP110, VGLL3, RNF146, KDM3A, CXorf49B, MEX3A, ITGB6, MAP2K3, CXorf49, BPNT1, SP6, GLCCI1, ENC1, RAB42, SNX2, TAGLN, TMEM248, SLAMF7, ARPP19, FN1, SRSF2, SPINK1, ABCD3, PLS3, RPL18, TUFT1, RBM15, USO1, GFI1, CAPN12, ACLY, MMP7, NEDD9, MMP12, C8orf33, HMOX2, IFIT3, UGP2, LEPROT, QPCT, FMR1, PLSCR1, CNIH4, SERPINB2, WNT5B, ODAPH, MACC1, DDX60L, CCAR1, PHETA1, PSG5, PDHA1, RAB11FIP1, ATMIN, CORO1B, MYL9, VCAN, CCZ1B, NEURL3, UBE2V2, FHL2, CAST, HSPB8, PPIA, IRF5, AFF3, AHNAK2, LARP7, TRIM26, COXFA4L3, ARK2N, PLEKHO1, IVNS1ABP, SSPN, DEDD, SYPL1, KDM4B, PSME2, ATG5, TMEM41A, RLIG1, NQO1, CDKN2B, SRRM1, FKBP1A, OS9, ITGB8, TLE5, TRIM16, FDFT1, CNOT8, PPIE, SMPDL3B, AMOTL2, PMEPA1, SLC25A39, NEDD4L, PLEKHB2, CSPP1, HTR1D, PLAAT4, APOL1, FBXO38, NR2F2, ITSN1, BCLAF1, HINFP, VOPP1, ATF4, TIMP2, RTKN2, NFKBIE, TAX1BP1, RNF114, KANK4, SAMD9, SCAMP3, TNIP1, PARN, TGFBI, NCF2, MRPS35, SNW1, TUBB2B, KRT23, PKP4

Column: 41419_2024_6867_MOESM2_ESM.xlsx-S5-Unnamed_1
Genes (136): NDUFA11, COL17A1, CSNK2A1, EIF4B, ASPH, MALSU1, ETS2, FKBP1A, TES, RNPS1, GTF3A, BCAP31, USE1, TSFM, MNAT1, RPL37A, RIN1, PKM, ALDH3A1, BMAL2, CRELD1, RPL6, IAH1, SYPL1, NUPR1, SNU13, SYF2, COX7C, RGS10, PWWP2A, PIGL, BRMS1, MRPL45, LYRM4, CDC42SE1, CHCHD5, PQBP1, WARS1, TPRKB, SLC75A1, KHNYN, SEPTIN2, COPB1, GOSR1, FADS2, RHOC, PSMA6, MRPL11, TCEAL8, MRPL23, ZCCHC17, RPL26, MUC1, GSN, NDRG2, DNAJC19, LONP1, MRPL52, HCCS, GIGYF2, UROD, LUC7L3, TARS1, MBD4, LYPLAL1, GATAD2A, CAVIN3, RBIS, DAAM1, PSMD11, SNF8, MRPL55, GRPEL1, NDUFC2-KCTD14, PIH1D1, DMKN, SRC, ANXA8L1, CAST, ST3GAL5, SRRM2, PAICS, ANAPC15, DHRS4, COPA, SELENOT, ZNHIT3, CBX1, RBP1, IPO5, NPIPA3, AKT2, ACY1, TAF1D, SQSTM1, CUTA, EXOSC2, RDX, KRT13, RPL15, HYOU1, RPP21, FXYD3, PLOD1, GET1, PMM2, IRF5, CCZ1, ITGB3BP, TCEA1, CYB561A3, ALDH7A1, HDGF, PIGT, SMYD3, CDK6, AMD1, TSEN15, CDC34, NBR1, ELP3, MSMB, CUL4A, TRIM26, LYRM2, OTUB1, PFKM, RNF19A, ZDHHC12, UBE3D, UBE2V1, EPN2, CDC25B, PDHA1, SHC1, TPBG
